Source: Rummagene, which extracts columns of genes from supplementary tables. Genes are given as human symbols even where the study used another organism, and not in the table's order.

Genes (8): KRT14, KRT3, KRT5, KRT9, KRT7, KRT4, KRT1, KRT10
Column: pntd.0005420.s001.xls-Database_S1-Unnamed_22
Caption: Detailed geographical and clinical information of each patient is provided in **S1 Database**  Detailed information of all studied strains.The MS Excel file contains detailed information on geographic origin, treatment regimens, and genotyping from all 204 disease episodes analyzed in this study.(XLS)  Click here for additional data file

Paper: PMC5348045
